Source: Rummagene, which extracts columns of genes from supplementary tables. Genes are given as human symbols even where the study used another organism, and not in the table's order.

Genes (191): CDIPT SNRPA TPM4 PVALB MEGF6 TAF12 PIM1 FTH1 CEBPD GATD3 KRT8 SLC39A1 SRL KCTD17 PPP3R1 SRGAP3 MARCKSL1 CIRBP BTG2 LECT2 FARSA MMP9 HDLBP IL1B AGL THAP1 SPP2 SAT1 MMP3 CAPG HPD CFD NOTCH1 TGOLN2 COL1A2 ALAS1 TNRC6B PNP B3GNT9 LSM12 FAM47C TARDBP DDIT4L AKR7A2 RPL26 CD83 MUC2 PPA2 CLDN7 RHOA CRYBA1 ITIH2 CEBPB CRYGB LYZ TMED7 S100B KPNA2 SERPINC1 DIABLO XBP1 STAU1 HOXC13 CHAC1 CRYBA2 USP40 EYA1 HNRNPAB ZFP36L1 JUN GLUL TLN2 GIMAP7 CXCL2 YWHAZ GPX2 HNRNPA1 HDAC1 GNB1 MBD3 SERPINA1 POLR2A RPL13 STAU2 TSPAN8 LRRC47 GDI2 MCM3 PABPC4 F3 POSTN PLG COL11A1 ATP1A2 IFITM5 TDO2 ARID4A GOLGA2 GSR MYH11 RAB10 COL12A1 HNRNPA0 COL4A5 BCL7B ILF2 MR1 BCL11B SAA2 AHSG SERPIND1 TOP1 LINGO3 CFHR4 ODC1 TXN GRN MIER1 ANP32E C6 CRYGN GSTP1 TSC22D3 LANCL1 AK4 RNF170 AMBP NLRP1 RTL1 SCN4A PTP4A1 GADD45B CTSS SPTBN1 PPME1 BRIX1 SOX2 GTF2IRD2B PFN2 PDIA3 PLIN2 SRRM1 TNXB PDAP1 APOA4 JUNB TH SDC4 UTP15 C3 EIF4EBP3 EIF4E SEC61A1 FBL FOS CITED2 NEB BNIP3L SF3B1 SEMA5A HNRNPH1 AGR2 RPL36 SLC4A2 H1-10 CFHR1 SCAND3 PACSIN3 ZBED5 COL1A1 PLOD3 APOH SLC7A2 CYLD LYG2 FNBP4 SNCG SOCS3 PZP ADD3 C1QL2 CLDN4 LBR TTN RERE C17orf67 PA2G4 PLA2G12B CRISP3 ALB NFIA
Column: srep15458-s3.xls-Egg_stage_-_Bact_vs_Control-Unnamed_6
Caption: Supplementary Information

Genes (199): USP40 SCN4A STAU1 HDAC1 CLDN4 NCOA4 BNIP3L PDAP1 PLOD3 MARCKSL1 GTF2IRD2B PVALB DIABLO RPL26 COL4A5 TDO2 PSMB8 SERPINC1 CXCL2 APOA4 PIM1 TH CFB JUNB KRT8 MMP3 LYZ RPL36 ADD3 ALB SLC39A1 LANCL1 RPL13 COL12A1 FOS TSC22D3 STAU2 MACF1 PPME1 SEMA5A COL11A1 SOX2 EYA1 TNF CRYGN SLC7A2 SNRPA SRL RTL1 PFN2 MYOM2 ZBED5 LINGO3 FARSA NFIA HNRNPAB AGR2 PABPC4 AK4 RHOA TMED7 ANP32E FNBP4 GSR LRRC47 YWHAZ HOXC13 SAA2 GOLGA2 SEC61A1 APOH MSMB CAPG PNP TTN ZFP36L1 C1QL2 TOP1 AHSG ALAS1 MR1 SDC4 CDIPT SOCS3 AMBP NLRP1 POLR2A CFD COL1A2 FBL FAM47C GADD45B NOTCH1 BCL7B SAT1 SCAND3 LECT2 C3 CEBPD TARDBP GLUL HNRNPH1 C6 CEBPB COL1A1 MUC2 TNRC6B IFITM5 HDLBP PLG PLIN2 PTP4A1 HPD CRYGB CRYBA2 PLA2G12B SF3B1 CIRBP GPX2 GATD3 CYLD KPNA2 ARID4A CD83 NEB SRGAP3 EIF4EBP3 HNRNPA0 RERE SURF4 SRRM1 DDIT4L HNRNPA1 MBD3 PZP CHAC1 BRIX1 GIMAP7 AKR7A2 B3GNT9 ODC1 MMP9 TNXB TAF12 TSPAN8 IL1B ILF2 MYH11 PPA2 MIER1 PPP3R1 MCM3 UTP15 TLN2 GRN CRYBA1 ATP1A2 GNB1 PDIA3 ITIH2 POSTN CITED2 CTSS TGOLN2 BCL11B CFHR4 CFHR1 S100B SNCG EIF4E LSM12 CLDN7 FTH1 PACSIN3 LBR SPP2 RAB10 RNF170 GSTP1 THAP1 TXN SERPINA1 H1-10 GDI2 TPM4 AGL XBP1 PA2G4 CRISP3 JUN SPTBN1 SLC4A2 C17orf67 SERPIND1 MEGF6 F3 KCTD17 LYG2 BTG2
Column: srep15458-s3.xls-Egg_stage_-_Bact_vs_Control-Unnamed_7
Caption: Supplementary Information

Genes (223): FAM47C EIF4EBP3 LBR TARDBP CLDN7 TLN2 IL10RB TSC22D3 PLIN2 GTF2IRD2B AMBP ODC1 SAA2 POLR2A HNRNPH1 LYG2 LRRC47 MR1 HAMP TNRC6B BCL7B COL1A2 CITED2 MCM3 S100B YWHAZ MIER1 MYOM2 KCTD17 COL12A1 MMP9 EIF4G2 HNRNPA1 AKR7A2 GIMAP7 SAT1 PACSIN3 SCAND3 PPA2 CTSH H1-10 PLG B3GNT9 KHDRBS1 TMED7 SLC39A1 HDAC1 GATD3 SEC61A1 EYA1 C6 AGR2 GSTP1 TOP1 CRYBA2 CDIPT SPP2 JUNB PLOD1 GRN COL4A5 BTG2 MARCKSL1 GADD45B SCN4A TAF12 RPL13 TGOLN2 BRIX1 MYH11 APOA4 SERPINA1 LYZ CRYGB CTSS GSR PVALB CRYBA1 STAU1 RNF170 C3 FBL HOXC13 MSMB MUC2 CXCL2 ILF2 CD83 EIF4E CIRBP CAPG TNF ADD3 PSMB8 GLUL CAMP NOTCH1 HDLBP SLC7A2 USP40 THAP1 FOS ALAS1 HNRNPAB PDIA3 ITIH2 CLDN4 UTP15 CHAC1 SURF4 ZFP36L1 NLRP1 COL1A1 IFITM5 PA2G4 JUN APOH TSPAN8 UBN1 TTN XBP1 HPD RPL26 NEB PGAM1 TDO2 LECT2 KRT8 STAU2 CRISP3 MEGF6 SOCS3 CEBPB CRYGN SLC4A2 ZBED5 SPTBN1 CFD PABPC4 MCL1 SF3B1 LINGO3 RPL36 FGG TXN SRGAP3 PPP1R15B ANP32E PLOD3 SDC4 DDIT4L PPP3R1 IL1B PZP CNOT1 NFIA AGL PTP4A1 C17orf67 FNBP4 MMP3 CFHR4 CFB CYLD AK4 FTH1 MMP13 SOX2 PLA2G12B PFN2 TPM4 CFH KDM5B SNCG ATP1A2 ARID4A RHOA NCOA4 GOLGA2 HNRNPA0 SEMA5A F3 PNP GPX2 LANCL1 MBD3 SRRM1 LSM12 SNRPA H1-0 TH PIM1 COL11A1 ALB FARSA PPME1 CFHR1 C1QL2 COL2A1 ACTA2 CEBPD C7 SERPIND1 POSTN APOB BCL11B DIABLO RERE AHSG KPNA2 MACF1 TFG C9 TNXB RAB10 RTL1 BNIP3L SRL GDI2 HSP90AA1 SERPINC1 PDAP1 GNB1
Column: srep15458-s3.xls-Egg_stage_-_Bact_vs_Control-Unnamed_15
Caption: Supplementary Information

Genes (588): HNRNPA1 PM20D1 METAP1 QNG1 MR1 TSC22D1 PDIA6 CALR DAP3 HSP90AB1 EPX BLVRB TXNIP ALAS1 RAB11A ZBED5 PSMF1 TRO SRSF5 EPB41 EIF4EBP2 FGG GATM TARS1 HTRA1 POLG2 SMYD1 HSP90B1 HSPA8 SEC61A1 CDCA3 LECT2 AK4 SHTN1 SRRM1 F3 NIF3L1 GTF2IRD2B CCN2 GADD45B NDUFS1 HSPA1B MMADHC CNDP2 SPTBN1 KRT15 RND3 EIF1AX LEAP2 RGS5 TRIM63 CTSA F10 RNF10 PDIA4 RAD23A YIPF4 H1-1 BSG JUNB CCL7 PIM1 GNPTAB IER2 RPL37A SELENBP1 CAPZB COL1A1 C4BPA ATP1A1 ALDOA UBE2J2 PMP22 EIF3D CCT5 SNCB PLOD3 ADD3 MFAP2 GNB1 DUSP6 SCAND3 CCT3 LINGO3 CFL2 NDUFAF5 ARRDC2 TSC22D3 HMGB1 BTG2 FBXO32 HSP90AA1 LMOD3 TNFRSF6B MARCKSL1 PSAP RANBP2 SMOX BHMT ALDH3A1 IGFN1 CLIC4 PCBP2 SERPINE1 IER5L PPP1R3C NMT1 THAP1 GAPDHS MMP13 ADM CEBPD BCL2L14 CD81 ZFAND5 H1-10 NR3C2 CNPY2 RACK1 CCT7 KRT16 ATAD5 C5orf15 ITGB1 PACSIN3 MRPS21 GNAQ PTBP2 DDX18 SLC1A3 AFP IGFBP6 ALCAM EIF3B SOCS3 PRSS1 TNF ELAVL1 ZFAND3 SNRPF LMAN2 RPL36 PIBF1 MDH1 DDX21 DYNC1H1 CLDN4 FOS GJA1 MYH13 TMA7 NUP58 CTSC CH25H CSF2RB DDT HELT FBP1 KLF6 EIF4A2 TPM3 SNCG GCN1 CA2 PPP4C IPO7 TPD52L2 CSF2 MMP9 GLUD1 GLUL PDAP1 C3 UGT2A2 LBR ACADM TUBA1A KCTD10 CDCA7 ERH TIMP2 OXT SAMD9L TSPAN4 POR C2 ADAMTS1 PAIP2B FOXN3 MT-ND1 CCNG1 OLA1 CAMP MYOT PRPF31 CD55 SRSF11 PRSS23 GFAP CREBZF CD209 RAB10 RHOQ KLHL9 PDK2 ATP5MG BSDC1 LARP1 SERPINA3 FGB RHOT1 KRT8 TMEM43 UBE2H TXNRD3 PLEKHJ1 CLDN7 IPO5 SLC39A1 CCN1 KHDRBS1 SLC25A22 SDC4 PABPC1 PNN UBE2D2 UCHL5 ATP2A1 NCAPG POLR2A PPP1R15B ZHX1 TP53 EHD3 NSDHL IL1R2 MBL2 HMX1 MTF1 SRL CYP24A1 AMD1 SCN4A HNRNPM G0S2 NUCKS1 GATD3 JUN PYGM NID1 MCL1 IDH1 NFKBIA CTSB ACTR3 PDIA3 PRR21 ACTR2 SGMS1 PGM1 TGM2 CAMK2G HSPD1 RAB5C MMP2 NEB H1-0 ETV6 PICALM LTF ODC1 TPM4 PGAM1 ZFP36L2 HSPA5 CAB39 PVALB NUP42 NOTCH1 TNNT3 IL2RG SIN3B COL2A1 PPIA RXRA RPL12 PRPF3 ITM2B TOB1 PNP POLR2F PTGS2 ATP5F1A EXOSC1 TAGLN2 AKIRIN1 ERP44 ARRDC3 SLC49A4 SDHA CYP2U1 PDCD4 IL7R PTGDS TBCB CREBBP IRF6 ATAD3A LANCL1 CDC73 CIRBP FABP6 RERE HOXB3 NFIA EIF4B EWSR1 IL11 CD74 TIAL1 ACTB GOLM1 APOE EHMT1 YWHAZ MYEF2 RALB SOX2 MYOM2 DES FETUB MOSPD1 IFITM5 CHD6 STAT1 SERINC1 MSRA SLC37A3 THTPA MID1IP1 BCKDK VPS4B TIFA LSM12 C7 MN1 YWHAB RAB1A BPTF IDH2 KPNA2 FRRS1 ANXA13 PPP2R5E HOXC13 ALB XRCC6 ILF2 NDFIP2 LDHB TRADD FARSA TMEM69 CDAN1 RTN4 TMEFF1 MYH2 CAPN2 TSPAN8 CRYGB PPP3R1 GPI POLR1B CLTC ANP32E IST1 PPP2R1A ZG16 SFPQ BRWD1 EIF3CL CTSL CFB HAMP UBE2R2 FOSL2 SEC61G DHRS13 OLFML2A MMP3 VCP SERPINB1 HARS1 ZNF622 CXCL2 TRIM25 RHOF LYZ YY1 COPB1 SOX6 NT5DC2 TNIP1 JUP RPL13A DMBT1 LAMA3 TNRC6B ACTG1 TARDBP CHAC1 CCL4L2 HPX HBZ CLIC5 BNIP3L SPRYD7 XPNPEP1 ZRANB2 CAP1 NDUFAB1 MIER1 PIK3IP1 HPR SHOX PLIN2 ANGPTL4 FKBP10 HBB LIPE PFKM HPN NFKBIE PRSS3 ACTR1B RAB7A CTNNB1 CCL19 PCK1 TIMM44 C1QL2 SQSTM1 CTSD METAP2 LEP UTP25 SLC35A1 F2RL1 TIMP3 ADIPOR2 PTGDR2 PRKCSH IFITM3 CNN3 EEF2 FSTL3 HBA1 CD63 APOB XBP1 PPM1B TNNI1 ENO1 ATG4B PRL S100A14 HSPA9 COL10A1 CLEC4E LIMS1 DKC1 CLEC17A GCDH B3GNT9 ILF3 PSG8 UBXN4 SPATA31H1 CSNK1A1 COLEC12 SERPINE2 TEF COL11A1 FKBP4 RBM4 SRP72 MYBPC1 AGT C6 CDC5L RPN1 MALT1 YWHAE NR2F2 HNRNPK EHMT2 ANXA3 VBP1 IL1B KPNA7 PYCR1 CELF2 KRT18 STEAP4 SERPINF2 GPX4 H2AC21 MYH3 GADD45G ACVR2B ENDOU ZFP36L1 MVP RPS15 PHLDA2 PERP DDX5 ANGPTL7 CSF3 DRD3 PIM3 PLEK2 ADAR PLK3 ATP7A OPN1MW2 GINM1 MPST CDC34 MYH1 COTL1 RTL1 HNRNPR CEBPB ATP5PF ZNF576 COL1A2 LTV1 COL12A1 MFAP4 PSMB2 PTGR1 SERBP1 MRPL38 NPM1 KLHL41 RAC1 PPA1 CAPG ARG2 SYP CSNK2A1 DPYSL3 PRSS27 AUTS2 DDIT4L SAA2 C6orf58 SDS HP1BP3 PLAC8L1 ACTA1 CDA MYH6 HAL NDRG3 SWAP70 RHOA HNRNPL ITLN2 FARSB ZNF664 TNXB COL18A1 SNRPN MYH4 ARID1A WDR1 TMED10 NETO2 MYH9 MT-CO1 RAP1B P4HB GC SDCBP RNF146 ZPR1
Column: srep15458-s3.xls-Hatch_stage_-_Bact_vs_Control-Unnamed_4; srep15458-s3.xls-Hatch_stage_-_Bact_vs_Control-Unnamed_15
Caption: Supplementary Information

Genes (515): AFP ACTG1 ALDH3A1 RND3 SNRPF CAP1 RAC1 TARDBP FOSL2 HBA1 PCBP2 ACVR2B RNF10 JUNB IER5L DDIT4L PSMF1 GNAQ EIF4EBP2 COL1A2 PYCR1 CEBPD ERP44 NDFIP2 TSPAN8 SRSF11 CHAC1 GNB1 NMT1 NETO2 ZBED5 MN1 PDAP1 XBP1 PVALB TSC22D1 POLG2 RHOT1 NUP42 PDIA4 MRPL38 DPYSL3 MIER1 SDC4 GPI PABPC1 TPM3 LMOD3 NUCKS1 MYH9 GCDH DKC1 YY1 SAA2 CLDN4 IDH2 RPN1 PRPF31 IFITM3 CXCL2 ITLN2 PSMB2 CAPG SPTBN1 CDC34 F2RL1 TIAL1 CLTC KCTD10 BSDC1 NT5DC2 FARSA UCHL5 CNPY2 GOLM1 TSPAN4 BNIP3L CCNG1 AMD1 IPO5 PRPF3 TGM2 SRSF5 SDCBP PDK2 ELAVL1 DAP3 CLIC4 NFIA UBE2R2 G0S2 ACTR1B LANCL1 C1QL2 FETUB AGT FSTL3 PRSS23 COTL1 ZFAND3 PIM3 PRKCSH PTBP2 PAIP2B ANP32E SERPINE1 PHLDA2 OXT UBE2J2 BCKDK CNDP2 P4HB ATG4B RPL12 CAPN2 DYNC1H1 LECT2 CFL2 CRYGB SPATA31H1 FKBP4 ADM FGG PPP2R5E B3GNT9 LARP1 WDR1 C4BPA SMOX PPM1B PPIA HARS1 LYZ RAP1B BPTF CCN2 CD63 TPM4 PGM1 IFITM5 NDUFS1 DUSP6 SHOX TRIM63 KRT18 VPS4B ETV6 PFKM ZFP36L1 NUP58 HELT SCN4A GADD45G COL11A1 CAB39 GATD3 CSNK1A1 XRCC6 CSNK2A1 PDCD4 SWAP70 CTSC GAPDHS ATP1A1 RHOA TNNT3 SERPINF2 PNP MYH13 CTSD MMADHC ATP5PF PLOD3 MID1IP1 LAMA3 C3 ADD3 YWHAZ CYP24A1 S100A14 POR CA2 CH25H ARG2 PPP3R1 STEAP4 RBM4 SEC61A1 HSP90AA1 RTL1 MMP9 LSM12 CD74 HNRNPM HP1BP3 OLA1 IDH1 TMEM43 MALT1 PPP2R1A CIRBP BLVRB MYH4 HSPA9 ACADM NFKBIE SLC39A1 TAGLN2 RGS5 TP53 HOXB3 PERP HTRA1 NOTCH1 METAP1 C6orf58 CDC5L CDCA7 KPNA7 PICALM FOS RHOF CDA VBP1 YIPF4 CELF2 YWHAB SERPINB1 LIMS1 RAB7A ITM2B GINM1 COL18A1 F3 ENO1 RTN4 EXOSC1 TPD52L2 GLUD1 RERE LDHB POLR1B PLIN2 ACTA1 PTGR1 TMEFF1 GPX4 CAPZB SERINC1 SERPINE2 RAD23A MYH2 CCL19 HAL PPP1R3C LMAN2 CREBZF PRSS27 TIMM44 GCN1 KRT16 DDX5 ANGPTL4 ARRDC2 TRO NCAPG CHD6 DDX21 SLC49A4 IL2RG ACTR2 HPR C7 ZG16 XPNPEP1 ATP5F1A QNG1 HNRNPR SNRPN SRRM1 MMP3 SNCB RPL37A HSPD1 AK4 ALB MYOT PDIA3 MOSPD1 GLUL CCT7 TNRC6B MR1 TARS1 ARRDC3 IGFN1 LTV1 CD81 RAB1A MMP2 SERPINA3 PYGM ANXA3 PDIA6 CLDN7 METAP2 HAMP EIF3D MPST SFPQ BCL2L14 SOX2 PLAC8L1 HOXC13 CCT5 POLR2A AUTS2 KLHL9 TXNRD3 ITGB1 UGT2A1 BSG CALR HNRNPL ALCAM CLEC17A DDT MFAP2 FARSB EEF2 POLR2F RANBP2 GADD45B TBCB FBP1 TMEM69 MBL2 LIPE ADAR TMA7 MYH1 RPL13A IL7R EIF4A2 SLC1A3 MTF1 ATP5MG HSP90AB1 SLC35A1 ADAMTS1 FGB TOB1 NEB ZPR1 UBE2D2 SIN3B CLIC5 H2AC21 ILF2 UBE2H PRSS3 ZFP36L2 SLC25A22 LINGO3 SRP72 TIFA MMP13 KRT8 SELENBP1 H1-1 CEBPB GATM CTSB TUBA1A THAP1 IPO7 GTF2IRD2B MYH6 NSDHL ARID1A SHTN1 BHMT VCP HBZ KRT15 EPX COL1A1 SOCS3 YWHAE TNIP1 PIK3IP1 SOX6 RACK1 IER2 IL1B PACSIN3 PLEK2 SERBP1 TSC22D3 PTGDR2 C6 H1-10 SGMS1 ZRANB2 DHRS13 KLHL41 LTF MYH3 MFAP4 HNRNPA1 ANXA13 NIF3L1 PNN HSPA5 UTP25 SPRYD7 ALDOA OPN1MW2 TEF ENDOU ACTR3 PPP4C IGFBP6 ANGPTL7 ZNF622 QARS1 ATAD5 COL10A1 NDRG3 EHMT1 SNCG NDUFAB1 SQSTM1 SEC61G CAMK2G RALB CDCA3 JUN EWSR1 CTSL MSRA KPNA2 PLEKHJ1 NR2F2 ZFAND5 NFKBIA MVP ATP7A HSPA8 ILF3 FABP6 CD55 ZNF576 SCAND3 ATP2A1 EPB41 COL12A1 THTPA CCT3 NID1 AKIRIN1 MARCKSL1 HMGB1 SYP HNRNPK RAB10 ERH FRRS1 ALAS1 ZHX1 SRL EIF3CL FBXO32 IL1R2 SDHA GNPTAB EIF4B ODC1 SELENOF PMP22 PM20D1 NPM1 APOE MDH1 PGAM1 GJA1 PTGDS EIF1AX IL11 C5orf15 DES PPA1 PIM1 RNF146 LEAP2 CTNNB1 TNXB HPN ADIPOR2 RAB11A MYEF2 GC EHD3 TMED10 BTG2 CLEC4E BRWD1 CTSA LBR CNN3 COPB1 RPL36 IST1 PCK1 RHOQ
Column: srep15458-s3.xls-Hatch_stage_-_Bact_vs_Control-Unnamed_6
Caption: Supplementary Information

Genes (524): PTGDR2 CNPY2 MTF1 AFP CYP24A1 MYOM2 PYGM PIM1 TMED10 PPIA IFITM3 EIF3D PDIA6 GNAQ DPYSL3 ANP32E CTSL RAB7A XRCC6 NUP58 MMADHC ARG2 RAB10 AUTS2 SOX6 BCKDK SCAND3 TRO HAMP ATP1A1 FSTL3 ARID1A SELENBP1 AMD1 HPN PTGDS ANXA13 PPA1 PLEKHJ1 TSPAN4 MYOT TXNIP LMAN2 ERH PTBP2 EHD3 ATAD5 PLOD3 SERPINE2 ILF3 EXOSC1 NOTCH1 CLEC4E ALCAM RAD23A TBCB TNNT3 ELAVL1 SEC61A1 SHOX PDAP1 CH25H OPN1MW2 SMOX IL1B H1-10 ERP44 SLC39A1 H1-1 B3GNT9 NIF3L1 EHMT2 ADD3 CAMK2G UGT2A1 PDIA4 PSMF1 DKC1 PSMB2 SNCG PNP SIN3B GCN1 RAP1B BRWD1 QNG1 CHD6 GNPTAB NID1 ALDOA COL12A1 MBL2 PCK1 SNRPF APOE MVP CAB39 RPL36 PRKCSH RTL1 DDT UTP25 FRRS1 CSNK1A1 BSDC1 NFKBIE CALR EIF1AX MYH6 ADAR PLAC8L1 SPATA31H1 PABPC1 DAP3 SDCBP STEAP4 FGB POLG2 AGT HTRA1 MOSPD1 ADAMTS1 LARP1 EPB41 LTF LIMS1 MMP9 EIF4A2 GINM1 PHLDA2 GATD3 FGG SYP PPP2R5E RPL13A GADD45G HSPD1 ATG4B CD55 TMEFF1 PLIN2 COL10A1 PGAM1 TP53 MN1 NUCKS1 YIPF4 TGM2 CDC5L GCDH CD81 RND3 RNF10 PYCR1 C6orf58 LINGO3 SLC35A1 UBE2D2 SLC1A3 IPO7 ATP5F1A ENDOU MT-ND1 PICALM AKIRIN1 ZBED5 KRT15 CD63 MMP13 H2AC21 CLIC4 THTPA NMT1 BCL2L14 IL7R VPS4B HOXC13 HP1BP3 KPNA2 GAPDHS CTSB ILF2 EWSR1 RALB SWAP70 ZFP36L1 CLIC5 DDX21 GTF2IRD2B ATP5MG CNDP2 PRR21 IL11 ADIPOR2 GPI PVALB BTG2 NDUFAB1 PTGR1 CCN2 SEC61G LECT2 BNIP3L SERPINE1 PIM3 LMOD3 CAPG IER2 ACVR2B TMEM43 IGFN1 RNF146 ACADM XPNPEP1 C6 ZFAND5 TPM4 RAB11A RAB1A PIK3IP1 BSG TMEM69 UBE2J2 BHMT CIRBP RHOF YWHAZ LYZ HOXB3 GADD45B SERPINA3 ITLN2 FKBP4 CXCL2 CCL19 MYH1 SRL HNRNPM PRSS3 CLTC EPX MRPL38 YWHAB GJA1 DUSP6 CLDN4 POLR2F CRYGB NR2F2 PACSIN3 RAC1 PPP4C NT5DC2 JUP SRSF5 ITM2B RPN1 POR POLR2A COL18A1 IDH1 MDH1 MARCKSL1 DES MRPS21 LSM12 HAL PERP NDUFS1 ACTR3 TMA7 HNRNPK ATP7A NUP42 IFITM5 DDIT4L ZNF576 CDC34 YWHAE LTV1 MFAP2 RHOA MT-CO1 PRSS1 ALB OLA1 RHOQ GLUL SPRYD7 BPTF NFIA C1QL2 JUNB FBP1 TARDBP IPO5 IL1R2 TSC22D1 TIFA ZRANB2 SLC49A4 ALDH3A1 HMGB1 RPL37A MYH3 ANGPTL7 CTSD RACK1 MYH13 C4BPA FBXO32 GOLM1 COPB1 NDFIP2 FABP6 CCNG1 KLHL9 GATM IDH2 PPP2R1A CDCA3 PPP3R1 KCTD10 ARRDC2 SERINC1 EIF3CL PDIA3 CLDN7 ATP5PF ATP2A1 TSPAN8 MID1IP1 PGM1 HBA1 FETUB HSPA5 MYH4 RHOT1 GC IL2RG P4HB NETO2 SGMS1 HNRNPA1 CCT7 TOB1 ZHX1 KRT16 EIF4EBP2 BLVRB TNXB ALAS1 PDK2 MR1 AK4 ENO1 CEBPD EHMT1 F3 SFPQ SRSF11 DYNC1H1 MYH9 ITGB1 CSNK2A1 KPNA7 RANBP2 FARSB MALT1 NDRG3 NEB MMP2 CEBPB CAPZB F2RL1 LBR ZPR1 UCHL5 THAP1 NCAPG TUBA1A TNIP1 LIPE RTN4 TEF SOCS3 TARS1 ACTA1 CCT5 UBE2R2 ANXA3 KLHL41 LEAP2 PAIP2B PRSS23 CTSA MIER1 TIAL1 TAGLN2 PNN PPM1B S100A14 PDCD4 COTL1 CLEC17A MYEF2 HNRNPL NPM1 C3 HELT EIF4B DDX5 SERBP1 C5orf15 ARRDC3 FARSA PRSS27 CD74 LAMA3 SOX2 ZFP36L2 LDHB ACTG1 TRIM63 SAA2 MMP3 VCP DHRS13 UBE2H NSDHL CHAC1 CTSC EEF2 HSPA8 IGFBP6 HARS1 COL1A2 SNCB SDC4 WDR1 XBP1 VBP1 CAPN2 HBZ TNRC6B PRPF3 CDCA7 LANCL1 TIMM44 SPTBN1 RBM4 HSPA9 RPL12 PFKM ODC1 METAP2 METAP1 TXNRD3 TPM3 RAB5C MFAP4 NFKBIA PLEK2 SRRM1 SDHA G0S2 GPX4 C7 PM20D1 HSP90AB1 ADM HPR PPP1R3C RERE MYH2 MPST ZFAND3 COL1A1 MSRA SRP72 HNRNPR SLC25A22 HSP90AA1 CCT3 JUN SNRPN YY1 CAP1 FOSL2 CDA GNB1 PMP22 CFL2 ZNF622 KRT8 CELF2 ACTR2 CNN3 SCN4A SERPINF2 COL11A1 IER5L CA2 SERPINB1 ETV6 CREBZF TSC22D3 IST1 TNF CTNNB1 GLUD1 ACTR1B FOS SQSTM1 OXT PCBP2 RGS5 PRPF31 ZG16 KRT18 POLR1B ANGPTL4 TPD52L2 SHTN1
Column: srep15458-s3.xls-Hatch_stage_-_Bact_vs_Control-Unnamed_7
Caption: Supplementary Information

Genes (226): NYNRIN IFI44 ITLN2 IRF8 CXCL2 CLEC4E CH25H ZFP36L1 LGALS9B SESN1 CEBPB GMPR RGS5 CCL19 DNAJC3 PLIN2 HBA1 IRF3 IFI44L ITGB1 GADD45B COL1A1 SERPINA7 HAMP HNRNPA1 ZBED5 MMP13 COMTD1 PDAP1 CMPK2 SAA2 MPV17 TMEM69 RBM34 CTNNB1 TXNRD3 REEP5 DDX5 RTF1 PIM1 DDIT4 ZRANB2 LYZ MFAP4 RTP3 IFITM3 PDLIM7 ANP32E LEAP2 CIRBP EXOSC1 DBI SERPINE2 CAPN2 SQSTM1 CAMK2D RAB1A GATM P4HB MYH3 GJA3 PYGM TRIM25 PGM1 BCL6 JAK1 NFKBIA ARRDC2 MGST1 CCL13 MMP3 ALAS1 GABARAP HSPA9 MMP9 C9 EIF3CL IRF1 LBR BTG1 HELT ADAMTS1 SERBP1 NMT1 B3GNT9 NMI COPB1 TIFA HPR HERC4 VCP PAIP2B TARDBP MYH1 TSPAN8 CD68 GADD45G IL1R2 PDIA6 SRP72 PFKM CFHR1 USP18 DDX21 CLEC4M ADD3 PDIA4 CFH HSP90AB1 SERINC1 GPI C3 EIF4B IL2RG DDIT4L TRO EPX SCD5 MBL2 JUN GOT2 SOCS3 CD69 COL11A1 FCGR1A MYH2 CD81 NUDT9 ZPR1 IL7R CCDC80 SDC4 HSPA5 CELF2 CD9 SCN4A HSPBP1 ACTR3 IER2 PPME1 ZHX1 IFITM5 IST1 MIER1 IFIT5 TEF SDHA RAD21 MRC2 HOXC13 SEC61A1 IL11 AGT ATP1A1 GPX2 SLC35A1 LALBA IGFBP7 DPEP1 MYBPC2 TMEFF1 CCT7 PLAC8L1 BTG2 MX1 JUNB C7 RSAD2 TNFAIP2 MYH13 NAMPT STEAP4 KHDRBS1 ANKRD9 ABCF2 RPL36 SLC39A1 PDK2 KMT2D MYH4 CCL20 PTGR1 PPP3R1 PPM1B MALT1 CEBPD RACK1 IL1B LDB3 CLDN4 GCDH IRF7 SLC31A1 LINGO3 F3 RTL1 EPDR1 AHCYL2 LTF PCF11 CTSC NFIA MAPK6 CALR SOCS1 CLEC17A TNXB CHURC1 MID1IP1 KRT2 TSC22D3 ATP2A1 KRT16 PABPC1 LECT2 KRAS HAL HP SDS TP53 HARS1 STOM C6 ELOVL5 COL12A1 C1QL2
Column: srep15458-s3.xls-FF_stage_-_Bact_vs_Control-Unnamed_6
Caption: Supplementary Information

Genes (236): CLEC17A RAD21 PPME1 JUN LBR PAIP2B PDLIM7 C1QL2 DDX21 CHURC1 SERPINA7 HSPBP1 IL2RG USP18 TMEFF1 SLC31A1 CD69 CELF2 MT-ND1 COMTD1 CIRBP ANP32E AGT CD81 CLDN4 EHMT2 CTNNB1 C6 F3 COL11A1 IL1B IRF7 TP53 HELT TNF MMP3 TNXB MYH3 CCL4L2 TRIM25 MYH2 LGALS9B DDIT4L BTG1 CH25H B3GNT9 IFI44 CSNK2B TXNRD3 STEAP4 MALT1 ANKRD9 EXOSC1 ADD3 IST1 MPV17 MYH4 SQSTM1 BRD2 NFKBIA VCP SOD2 PFKM HSP90AB1 SESN1 ADAMTS1 IFI44L JUNB IFIT5 CFHR1 ATP1A1 MFAP4 MGST1 NMI LALBA MID1IP1 ZPR1 CCT7 CAMK2D GPI TSPAN8 CXCL2 DDIT4 MBL2 HARS1 MAPK6 NMT1 CD68 PGM1 MMP9 IRF3 SDC4 HAL GJA3 NUDT9 TRO CCDC80 IFITM5 PYGM AHCYL2 CD9 PABPC1 ELOVL5 GADD45B SDHA GMPR CLEC4E NYNRIN MYH13 REEP5 CCL20 IL1R2 LTF DPEP1 ITGB1 HOXC13 RTP3 TMEM69 TARDBP RACK1 ZFP36L1 ACTR3 ZHX1 C9 HERC4 SAA2 CCL13 ATP2A1 DNAJC3 KRT2 DDX5 PDK2 IRF1 HPR RAB1A SRP72 SOCS1 SCD5 SLC35A1 CEBPD HBA1 HP RSAD2 PLIN2 CLEC4M LYZ SERPINE2 RTL1 GOLGA6L1 RGS5 HAMP ARRDC2 IFITM3 MIER1 SOCS3 BCL6 ALAS1 PLAC8L1 GADD45G EIF4B TIFA PDAP1 RTF1 PDIA4 RBM34 KRT16 EPDR1 C7 LINGO3 CAPN2 KHDRBS1 IER2 MYH1 GOT2 IL11 FCGR1A CFH SEC61A1 P4HB BTG2 HSPA9 ZBED5 PIM1 PPM1B TNFAIP2 COL12A1 ABCF2 LEAP2 NAMPT CTSC IL7R HSPA5 HNRNPA1 TSC22D3 PDIA6 SERBP1 PPP3R1 LECT2 EPX MMP13 COPB1 CMPK2 JAK1 SERINC1 DBI CALR ITLN2 STOM NFIA IRF8 GCDH RPL36 TEF TXNIP SLC39A1 COL1A1 GPX2 C3 PTGR1 EIF3CL GABARAP CCL19 MYBPC2 MT-CO1 PCF11 ZRANB2 MRC2 MX1 SCN4A CEBPB CCL14 SDS KRAS GATM LDB3 IGFBP7
Column: srep15458-s3.xls-FF_stage_-_Bact_vs_Control-Unnamed_7
Caption: Supplementary Information

Genes (262): EPX TNXB ITGB1 ATP2A1 SCN4A LECT2 CIRBP AHCYL2 IER2 CCL13 SERPINE2 DDIT4L CTNNB1 CSF2RB COL1A1 EPDR1 SEC61A1 TRIM25 CLEC4E PDAP1 LYZ MYH4 COL12A1 CALR ZRANB2 CD209 MPV17 LEP SLC31A1 CFHR1 RPL36 PSG8 ADD3 PDK2 PPME1 DNAJC3 CCDC80 HAMP HARS1 NMT1 DPEP1 CELF2 MYBPC2 GJA3 GPX2 TP53 GADD45G IRF1 SCUBE1 DBI CD68 KRT2 EIF4B CLDN4 GBP1 ALAS1 CCL4L2 CD69 SRP72 ACTR3 MMP3 CLEC17A VCP RTL1 TXNRD3 IRF3 PDIA4 CCL14 BCL6 IST1 PFKM CD81 HSP90B1 ADAMTS1 MYH13 SERINC1 HP PIM1 ABCF2 ZHX1 ELOVL5 LALBA USP18 RGS5 GABARAP IGFBP7 F3 LDB3 HAL ATP1A1 CCL20 RAD21 MRC2 LEAP2 KRAS SDC4 GPI MYH3 SCD5 AGT NFKBIA BTD CAMP NMI LBR CFB REEP5 IRF7 IL11 IRF8 GOLGA6L1 GMPR MGST1 HNRNPA1 PAIP2B IFITM3 MMP9 STEAP4 ZBED5 SESN1 DDX5 C7 GCDH TEF NFIA PDIA6 MAPK6 MYH2 SDS C1QL2 EEF2 BRD2 COMTD1 EIF3CL CCT7 DDX21 CSF2 STOM P4HB RACK1 CAPN2 ANKRD9 TMEFF1 ITLN2 HSPA9 TXNIP BTG1 HSP90AB1 TNF ZPR1 HSPBP1 HSPA5 PPP3R1 JAK1 SERBP1 IL7R JUN MT-CO1 FCGR1A APOB STAT1 STXBP2 CEBPD HELT CSNK2B TRADD NUDT9 PABPC1 LINGO3 HPR CHURC1 MX1 IFIT5 CD9 EXOSC1 CH25H IFITM5 MT-ND1 MIER1 ZFP36L1 HOXC13 PDLIM7 EHMT2 CFD TSPAN8 MMP13 RSAD2 MID1IP1 PPM1B PGM1 COPB1 DDIT4 SOCS3 IL1B CXCL2 MCL1 MALT1 IFI44L CFH LGALS9C SQSTM1 GATM LTF IL2RG TIFA B3GNT9 SLC35A1 MYH1 CEBPB IFI44 GADD45B GOT2 CTSC COLEC12 LGALS9B CCL19 COL1A2 C2 SAA2 PYGM CAMK2D HERC4 COL11A1 PTGR1 MAPT TIMP2 CMPK2 SERPINA7 TMEM69 TNFAIP2 CLEC4M BTG2 C6 TRO IL1R2 KRT16 TSC22D3 SOD2 RBM34 SDHA HBA1 MFAP4 PCF11 RTP3 NYNRIN TARDBP RTF1 MBL2 C9 TNFRSF6B SLC39A1 JUNB C3 RAB1A PLAC8L1 KHDRBS1 MYBPC1 ARRDC2 ANP32E NAMPT PLIN2 SOCS1
Column: srep15458-s3.xls-FF_stage_-_Bact_vs_Control-Unnamed_15
Caption: Supplementary Information

Genes (477): VPS72 ACOT7 DDX5 PITPNA MTAP CALR PYM1 SPAG16 ORC4 ARL8A SYT9 MMD CFP PLAA PDK2 CTNNB1 AGPAT4 RBM24 TRNAU1AP CHST14 MFAP3L FBXO11 CTDSPL2 PABPC1 RPLP1 CLIC2 HOXC13 CBR1 CNFN VDR HNRNPA0 TNNT3 CD276 CH25H GCSH STAR ZFP2 GLUL ITM2B BSDC1 BUB1 HTATIP2 DAP3 MGA PRPF31 C1QL4 APOA4 DNTTIP2 CP TRIM16 ITGB1 HSPA9 VPS4B DES HNRNPUL1 SRSF1 PGM2 CLPTM1L PDCD11 PRL SERPINA3 RNF151 PORCN PA2G4 TSC22D1 TUBG1 ECT2 TAMM41 SLC35A3 KIF1B MR1 PSAP ELAC1 PTRH1 ZNF184 ACTC1 MIS12 GON4L MTFMT TARDBP TNIP1 AP2S1 CLEC4E C5orf15 MPZL3 SOCS2 MYH11 MTOR RTL1 CEBPB MCFD2 TLN2 COMTD1 C9 HNRNPAB CHORDC1 TBL3 IL1R2 SAA2 TJP2 FGB HEXB LYZ TIAL1 MAN2B1 CFH PGLYRP2 ADGRL2 SPNS1 HAL IL1B PRKCSH GINS3 SBNO1 HELLS TTN MED4 CMKLR1 NT5C1A PDIA6 ATP6V0A1 ANGPT2 ALOX5 TLR7 RGS5 HVCN1 COPB1 ZBED5 SUPT3H PTPN7 STEAP4 GALK1 SLC31A1 TF DCUN1D1 ATP1B3 PDIA4 C9orf72 NOX1 TAPBPL KRTCAP3 RERE HS3ST1 CASR LECT2 ITGAM C7 MFAP4 GRHL1 PID1 AHCYL2 EPDR1 RBM28 VCP TM2D3 SPON2 UBB LYSET GEMIN8 ETS2 GNB1 SARNP SLC37A3 C6orf58 CST1 LINGO3 COTL1 DRC4 SERINC1 ZFAND5 IFITM5 CDA DDX21 HPX ESF1 MUC2 EHD3 PCF11 ESS2 PPP2R1A POLR2A EIF4A1 UBE4B PIM3 CD55 MISP COIL NDUFAF5 CEBPD MMP3 QPCT HNRNPH1 CFD PPA1 NR2F2 SCAND3 C3 ASTL WDR82 B3GNT9 NUCB2 SNUPN MPDU1 HSPA8 SIKE1 DNAJC3 ARFRP1 CCL19 VSTM4 DNPEP HAMP ZNRD2 SEL1L IFITM3 G6PD SCRT2 ACOT4 TRIM25 GNB5 AP1M2 C1GALT1C1 IER5L ZMYM3 CDO1 ATP1A1 RAB1A MAP2K4 F13B GPX2 KIFBP CAND1 SAP30BP RACK1 SERPINE2 PLGRKT PKM HMGB3 STARD10 ITLN2 FGF2 CIRBP CCDC77 UBAP1 ACE MYCL IFI44L JUNB C11orf87 BRWD1 TXNL4B NFKBIA TRIM35 IL2RG MYH6 ALCAM HP RETREG2 LMO4 TMEM35A KRTAP10-3 APOH DUS3L ZFP36L1 CRP GJA3 CXCL2 RPAP3 IL1RAPL1 PEBP1 SRSF11 SLC39A1 CCT7 APOA1 INSIG2 OCLN PDIA3 PSEN2 LDLRAP1 DBT PDHA1 AKIRIN2 EIF3CL TUBA4A MMP13 HMG20A GTPBP8 KLHL29 MMP9 MEPCE NIPSNAP1 POGLUT2 RUSF1 CDKN3 NPR1 TMBIM6 GSN PPP4C ZFAND4 HDDC2 ENTPD6 CYBA C1QL2 METTL6 NDEL1 GATD3 TUBA1A NHERF1 TNXB RCHY1 MIMS1 PGBD4 KRT16 KMO HERC5 ZNF436 SCN4A SCFD2 HSPA5 STAT5B SIGLEC6 SYNCRIP UBXN6 SNRPA SEC22A PENK EEF1A1 COL12A1 NDUFA8 CD53 GPX4 EIF2B3 FCGR1A ORC3 DDHD2 PLEK CDT1 STX2 TLK1 XPNPEP1 NMT1 STXBP3 SERBP1 PPARD SDS SDC4 TTK IL7R C6 IFIT5 GMCL1 LCMT1 IFT43 CTNNBIP1 LTF RIOK1 KICS2 RPL26 HAUS7 IP6K2 NFIA BCDIN3D SELENBP1 KIF4B UGT2A1 CRYGB MANF FBXW11 PLIN2 IGFN1 THUMPD3 UBE2E1 SETD6 RBBP4 TOP1 KRAS EVA1C HUS1 MYH13 DPEP2 SGTA TOB1 F2 CDC23 ANXA9 TRIM63 CDC42 BCL11B NPTN GINS1 LRG1 ARID4A CSDE1 HOXD10 HSD17B4 PIM1 BMI1 SLC6A8 ACTR2 ZHX1 F3 MX1 GTF2B CD83 CHRAC1 IDH1 LRRC40 AGT FAM174C SGK2 SNRPN CLPX HES5 PI4KB PRPSAP1 TMEM183A COL1A2 PPAN PAICS AMN PLAC8L1 GTF2IRD2B ATP1B1 SH3GL2 GABARAP HNRNPL USP47 PREP DUS2 ATP5PB SLC30A7 P4HB PLK4 LIPH SERPINA7 ARPC5L ACTR3 RALB PAIP2B GATAD1 SPTBN1 HPR CYLD GPN1 EFHD2 RNF10 LSM14A SLC35E3 DNAJB14 COL1A1 COPB2 PCGF1 ZNF239 MPST SLC25A18 FDPS P2RY8 MYOT PPP3R1 SEC61A1 EPS8L1 TRMT44 MTMR14 IRF8 SQSTM1 DPAGT1 CFHR1 GGA3 CLEC17A SPI1 PSMA6 BCKDK C6orf120 TMEM138 NUP85 TSHB TPM3 OAT
Column: srep15458-s3.xls-3wFF_stage_-_Bact_vs_Control-Unnamed_6
Caption: Supplementary Information

Genes (492): NDEL1 ACE ZNF436 TJP2 DGAT1 F13B CASR PTRH1 AMN DRC4 HAL RETREG2 HVCN1 PREP MPST TRIM63 RAB1A NUP85 USP47 NPTN GEMIN8 HLA-C ZNRD2 ACTC1 SLC37A3 CTDSPL2 ESF1 IL1R2 LSM14A HELLS AGT SGTA SQSTM1 TNNT3 KMO TMEM35A UBAP1 GTF2B LIPH GON4L APOH SETD6 ITM2B ENTPD6 TIAL1 GJA3 C6 MR1 DUS2 SOCS2 TPM3 UGT2A1 BCKDK CALR PSAP HS3ST1 RIOK1 ELAC1 P4HB COMTD1 BCL11B CBR1 STX2 PCGF1 PITPNA LYSET HOXC13 DAP3 SLC44A4 CFH UBE4B ECT2 RUSF1 PIM1 P2RY8 CEBPD STAR CDO1 VCP STARD10 HUS1 OCLN GPX4 QPCT MMP9 BCDIN3D GNB5 DBT AKIRIN2 NT5C1A CD83 PLGRKT TRIM25 RCHY1 TRMT44 CNFN EIF4A1 PLIN2 PID1 ACOT4 NDUFA8 NFKBIA CCL4L2 MPDU1 TXNL4B IDH1 C7 APOA1 KLHL29 CLPTM1L HSPA5 MUC2 DPEP2 IL7R SCN4A SERPINE2 TUBA4A WDR82 F3 C11orf87 ITGB1 MGA B3GNT9 SPAG16 ZBED5 TSHB PGM2 SERBP1 CHORDC1 EHD3 IFITM3 PYM1 NPR1 PIM3 PPP2R1A IFIT5 PPAN HNRNPAB MANF NMT1 MT-CO1 DUS3L SELENBP1 BMI1 RTL1 RPAP3 SLC35A3 TTN PDK2 C1GALT1C1 CH25H CLIC2 ASTL POGLUT2 TRNAU1AP SCFD2 RNF151 GCSH RNF10 FDPS CFB RBM28 MIS12 RACK1 CD55 THUMPD3 HNRNPH1 RBBP4 SDC4 HSPA8 PCF11 NFIA ESS2 KRTCAP3 SNRPA TMEM138 DNTTIP2 COPB1 FCGR1A NIPSNAP1 DCUN1D1 ATP6V0A1 PGLYRP2 ETS2 HP TLR7 PTPN7 CHST14 ZFAND4 TRIM16 IRF8 BSDC1 IFI44L PSMA6 PDIA4 XPNPEP1 CIRBP HOXD10 HES5 ZHX1 ZMYM3 GPN1 ADGRL2 MYOM2 SARNP TF LCMT1 SEC22A GINS3 STXBP3 PPARD HPR PABPC1 IFITM5 GSN PLAA COTL1 LDLRAP1 PDIA3 EPS8L1 HMGB3 ATP1B3 OAT HAUS7 HNRNPL KICS2 COL12A1 JUNB ZNF239 SLC31A1 AP2S1 SH3GL2 SAA2 LMO4 RALB MMD TOP1 PGBD4 ORC3 RGS5 FGB TNXB TUBA1A HSD17B4 G6PD EIF3CL RPLP1 GABARAP GGA3 SLC6A8 AHCYL2 MYCL MMP13 HDDC2 SLC35E3 PEBP1 INSIG2 SOD2 MTFMT VDR SERINC1 CDT1 AGPAT4 GTPBP8 CCDC77 SIKE1 NUCB2 SBNO1 UBE2E1 IFT43 CDC42 MYH11 TLK1 TMBIM6 FBXW11 EPDR1 CD276 MED4 DPAGT1 NOX1 CD53 TTK TM2D3 CAND1 CXCL2 RBM24 CRP LINGO3 CYBA GALK1 MPZL3 CTNNBIP1 GPX2 SPNS1 TMEM183A EFHD2 PRPF31 TUBG1 GNB1 SUPT3H KIF4B TXNIP ARPC5L CHRAC1 UBB IL1B DES TARDBP MMP3 SYT9 ACTR3 FGF2 EEF1A1 C9orf72 PKM DNPEP ALOX5 PDHA1 HNRNPA0 C3 PORCN PPP4C PLEK COPB2 BRWD1 CDC23 PRKCSH POLR2A MOG STEAP4 SNRPN PRL CST1 PA2G4 HSPA9 DDX5 MSMB PDIA6 ALCAM SRSF1 CYLD METTL6 GATD3 LECT2 SGK2 SRSF11 IP6K2 KRAS FAM174C SDS ORC4 CLEC4E ATP5PB C1QL2 ANXA9 GOLGA6L1 ACTR2 VPS4B PDCD11 CMKLR1 TLN2 KIF1B SERPINA3 KIFBP TOB1 CDA EVA1C IER5L PI4KB IGFN1 ZNF184 SNUPN VPS72 ITGAM TRIM35 LTF TSC22D1 C6orf58 PPA1 CP AP1M2 PLK4 CRYGB MTAP SEL1L HERC5 FBXO11 HPX SLC39A1 PPP4R3B MFAP4 C9 CLPX RERE C5orf15 ATP1B1 TAPBPL IL1RAPL1 LYZ MTOR TBL3 ZFP36L1 CTNNB1 PAIP2B COIL MYH6 GTF2IRD2B BUB1 CFD SPTBN1 CCT7 MX1 MYOT EIF2B3 NR2F2 ARID4A TUBB GRHL1 UBXN6 MIMS1 PPP3R1 CLEC17A LRRC40 DNAJC3 GATAD1 DDX21 GLUL ARFRP1 CSDE1 APOA4 C1QL4 ZFAND5 HTATIP2 MAP2K4 IL2RG TNIP1 PENK SCAND3 MCFD2 CNP STAT5B RPL26 NDUFAF5 KRTAP10-3 HAMP ARL8A DDHD2 MFAP3L SLC25A18 SERPINA7 MISP KRT16 F2 SIGLEC6 HMG20A VSTM4 MTMR14 PRPSAP1 ACOT7 SYNCRIP MYH13 PLAC8L1 GINS1 MAN2B1 MEPCE SCRT2 TAMM41 COL1A1 SAP30BP C6orf120 NHERF1 ZFP2 CDKN3 SEC61A1 ITLN2 LRG1 DNAJB14 ANGPT2 CFP CCL19 PSEN2 HEXB SLC30A7 CFHR1 COL1A2 ATP1A1 CEBPB SPI1 GMCL1 PAICS SPON2 HNRNPUL1
Column: srep15458-s3.xls-3wFF_stage_-_Bact_vs_Control-Unnamed_7
Caption: Supplementary Information

Paper: PMC4614352 (part 1 of 2)
